Paper: PMC8887023
Gene lists read by software from the paper's tables and supplementary files (Rummagene). Names were converted to human gene symbols, whatever the organism studied; row order is not kept.

Column: 12974_2022_2421_MOESM1_ESM.docx-0-Primer
Caption: MDMa induction, PBMCs were seeded in 48-well plates without prior coating with Matrigel in RPMI-**1**  Additional file 1. Additional tables and figures
Genes (21): APOE, C1QA, CCR7, CD209, CD68, CX3CR1, GAS6, GPR34, HLA-DRA, IL10, IL18, IL6, IRF8, MERTK, MRC1, P2RY12, PROS1, PTPRC, RUNX1, SPI1, TREM2
